Paper: PMC8146130
Source: Rummagene, which extracts columns of genes from supplementary tables. Genes are given as human symbols even where the study used another organism, and not in the table's order.

Column: toxins-13-00311.nxml--Gene
Caption: proteins exhibited an increment in volume after NnV treatment. Identified proteins are shown in **Table 2**  Relative abundance of proteins affected by N. nomurai venom treatment in HaCaT cellsVCLSCINKCNH1SPINK5HGFSYNE3PLGPDGFRAACTN4EPHB1USP36PPARGC1AFAM83BZNF841BNC2EMILIN1SYNPO2PTK2MERTKANKRD27NR3C1FGD4SP140RIOK3PKD2ARHGAP6HMMRANPEPMORC1USP11TLR4ARHGAP18USP48Q969V6Q9Y4L1ZNF268SIPA1L1TD1RAG1ARHGAP42EPHA1CD101ZNF658BPRKCEMCM2KRT9
Genes (43): ACTN4 ANKRD27 ANPEP ARHGAP18 ARHGAP42 ARHGAP6 BNC2 CD101 EMILIN1 EPHA1 EPHB1 FGD4 HGF HMMR KCNH1 KRT9 L1TD1 MCM2 MERTK MORC1 NR3C1 PDGFRA PKD2 PLG PPARGC1A PRKCE PTK2 RAG1 RIOK3 SACK1B SCIN SIPA1 SP140 SPINK5 SYNE3 SYNPO2 TLR4 USP11 USP36 USP48 VCL ZNF268 ZNF841
